Source: Rummagene, which extracts columns of genes from supplementary tables. Genes are given as human symbols even where the study used another organism, and not in the table's order.

Genes (71): KIR3DL3, CD226, PDCD1, SFTPD, NECTIN4, LILRB4, KIR2DL4, KIR2DS4, HLA-DQB1, HMGB1, VTCN1, HLA-DQA1, HLA-DQB2, TNFRSF18, TNFRSF9, HLA-C, ANGPTL2, KIR3DL2, CTLA4, CD274, IGSF11, IL12A, SIRPA, VSIR, IL1RAPL1, CLEC4G, PVRIG, TIGIT, HLA-F, ANGPTL5, KLRC1, CD47, SFTPA1, HAVCR2, KLRK1, HLA-DQA2, KIR2DL1, LAG3, KIR3DL1, PDCD1LG2, CD86, NECTIN2, HLA-G, SIGLEC15, CD96, ANGPTL1, BAG6, SIGLEC7, CD8A, HLA-E, PVR, HLA-A, HLA-B, TNFRSF14, ANGPTL6, LILRB2, ANGPTL3, ANGPTL7, BTLA, HLA-DPB1, CD80, CEACAM1, ICOSLG, KIR2DL3, ANGPTL8, ANGPTL4, HLA-DPA1, CD40LG, FGL1, LGALS9, HLA-DRB5
Column: sj-xlsx-3-ccx-10.1177_10732748241272713.xlsx-Supplementary_Table_2-Supplementary_Table_2_The_gene_list_of_74_immune_checkpoint-associated_genes; sj-xlsx-3-ccx-10.1177_10732748241272713.xlsx-Supplementary_Table_4-Supplementary_Table_4_The_expression_of_immune_checkpoint-associated_genes_in_the_PUCH_cohort

Genes (53): BTLA, IGSF11, HLA-DPB1, HLA-E, ANGPTL8, PVR, ANGPTL3, HLA-F, HLA-DRB5, HLA-G, BAG6, NECTIN2, TNFRSF14, HLA-DQB1, CTLA4, TNFRSF18, SFTPD, CD40LG, NECTIN4, PDCD1, ICOSLG, LILRB2, CEACAM1, SIGLEC15, HLA-C, HLA-A, CD96, LILRB4, HLA-DPA1, ANGPTL1, LAG3, ANGPTL2, HAVCR2, SIGLEC7, SIRPA, ANGPTL4, CD80, HMGB1, CD86, CD274, VTCN1, TIGIT, TNFRSF9, CD226, HLA-B, HLA-DQA2, FGL1, HLA-DQB2, HLA-DQA1, CD47, CD8A, LGALS9, PDCD1LG2
Column: sj-xlsx-3-ccx-10.1177_10732748241272713.xlsx-Supplementary_Table_3-Supplementary_Table_3_The_expression_of_immune_checkpoint-associated_genes_in_the_TCGA_dataset

Genes (13): PRF1, GBP4, CCL5, CXCL10, GBP5, IFNG, CXCL9, GZMA, EOMES, CCL4, FAS, TBX21, GZMB
Column: sj-xlsx-3-ccx-10.1177_10732748241272713.xlsx-Supplementary_Table_5-Supplementary_Table_5_The_gene_list_of_13_T-effector_cell_and_IFN-γ_related_genes; sj-xlsx-3-ccx-10.1177_10732748241272713.xlsx-Supplementary_Table_7-Supplementary_Table_7_The_T-effector_cell_and_IFN-γ_related_gene_expression_in_the_PUCH_cohort

Genes (9): GBP5, CCL4, PRF1, TBX21, FAS, GBP4, CCL5, EOMES, CXCL9
Column: sj-xlsx-3-ccx-10.1177_10732748241272713.xlsx-Supplementary_Table_6-Supplementary_Table_6_The_T-effector_cell_and_IFN-γ_related_gene_expression_in_the_TCGA_dataset

Paper: PMC11311166
